Paper: PMC10912652
Source: Rummagene, which extracts columns of genes from supplementary tables. Genes are given as human symbols even where the study used another organism, and not in the table's order.

Column: 41416_2023_2557_MOESM1_ESM.pdf-4-Gene
Genes (12): CCNE2, TK1, RB1, CDK4, DECR2, CDK6, MYC, TOP2A, CDK1, CCND1, GUSB, CDKN1A
